Paper: PMC12129013
Source: Rummagene, which extracts columns of genes from supplementary tables. Genes are given as human symbols even where the study used another organism, and not in the table's order.

Column: dmso-18-1783.nxml-Table_5-Target
Genes (16): ALB EGFR STAT3 IL1B HSP90AA1 AKT1 MMP9 SRC GSK3B TNF ESR1 ERBB2 PTGS2 BCL2 CASP3 PPARG
